Paper: PMC11988617
Source: Rummagene, which extracts columns of genes from supplementary tables. Genes are given as human symbols even where the study used another organism, and not in the table's order.

Column: ijms-26-02926.nxml-Table_3-Gene
Genes (6): B2M CREBBP STAT3 STAT6 TP53 TREX1
